Gene lists read by software from the paper's tables and supplementary files (Rummagene). Names were converted to human gene symbols, whatever the organism studied; row order is not kept.

Genes (10): KDM6A, KRAS, NF1, NPM1, NRAS, PHF6, PPM1D, PTPN11, RAD21, RUNX1
Column: BLOODA_ADV-2026-019960-mmc1.pdf-2-Mutated_-_n

Genes (10): SETBP1, SF3B1, SMC3, SRSF2, STAG2, TET2, TP53, U2AF1, WT1, ZBTB7A
Column: BLOODA_ADV-2026-019960-mmc1.pdf-3-Mutated_-_n

Paper: PMC13672855
